Paper: PMC11949011
Gene lists read by software from the paper's tables and supplementary files (Rummagene). Names were converted to human gene symbols, whatever the organism studied; row order is not kept.

Column: jciinsight-10-186062-s220.xlsx-Sheet_1-ctDNA_estimate_based-on
Genes (23): TERT, APC, CDKN2A, PARD3, KEAP1, JAK2, FGFR1, TGFBR2, SERPINB8, EGFR, FGFR3, TP53, ARID1A, FOXL2, RHOA, NOTCH1, FBXW7, KRAS, PTEN, GNAS, PIK3CA, FGFR2, ERBB2
